Paper: PMC4790526
Source: Rummagene, which extracts columns of genes from supplementary tables. Genes are given as human symbols even where the study used another organism, and not in the table's order.

Column: ott-9-1327.nxml--Gene_name
Caption: the corresponding normal kidney tissues; of those, 73 proteins were successfully identified by MS/MS (**Table 2**)  Identification results of proteins differentially expressed between RCC and the corresponding normal tissuesPCK2GRP78ALDH4A1ALDH7A1GATMACADMASSFBP1HIBCHACAT1C11orf54GPD1C1QBPAGMATCALB1GPX3UQCRFS1C21orf33TAGLNNME2NME1PPIBTTRCOX5AFABP1HSPE1ALBALDH1ENO1KPYMSEPT2FAHENO2PTERNAPAANXA4PSAT1ALDR1ANXA2PSME2PSMA3ESDVDAC2NNMTGSTP1PSMB4PGAM1TPISOD2PSMB8ACTBAATSRIFTH1HPCRYABHPCAL1FTLEIF5AMMP7COF1PPIAANXA3FABP5HINT1GSTT1SNRPFSH3BGRL3S100A4S100A11B2MRPS27A
Genes (68): ACADM, ACAT1, ACTB, AGMAT, ALB, ALDH1A1, ALDH4A1, ALDH7A1, ANXA2, ANXA3, ANXA4, ASS1, B2M, BKGD, C1QBP, CALB1, COX5A, CRYAB, EIF5A, ENO1, ENO2, ESD, FABP1, FABP5, FAH, FBP1, FTH1, FTL, GATD3, GATM, GPD1, GPX3, GSTP1, GSTT1, HIBCH, HINT1, HP, HPCAL1, HSPA5, HSPE1, MMP7, NAPA, NME1, NME2, NNMT, PCK2, PGAM1, PPIA, PPIB, PSAT1, PSMA3, PSMB4, PSMB8, PSME2, PTER, RPS27A, S100A11, S100A4, SERPINA1, SH3BGRL3, SNRPF, SOD2, SRI, TAGLN, TPI1, TTR, UQCRFS1, VDAC2
